Gene lists read by software from the paper's tables and supplementary files (Rummagene). Names were converted to human gene symbols, whatever the organism studied; row order is not kept.

Genes (259): MAOA MYO5A PSMD13 RPS3 PSMB1 RACK1 AURKB DPH1 HNRNPH1 PSMD1 MME TRIM25 CDC42BPG TRIM32 VPS13C BRAT1 RPS5 PSMB5 H4C1 TYSND1 SUMO2 DSG2 HNRNPU FXR1 EEF2 GNAS RNF31 DHFR RPS11 KPNA2 GNB1 GNB2 RPS6KA1 ILF2 NUP188 HPS6 LIMCH1 TSEN34 POLR2H PKM RAB11FIP1 RPL18A FLII SLC25A5 ASNS H2AJ PSMD11 HAX1 CAND1 PSMA7 EIF3I PSMD7 CDC42BPA TRAF4 NUBP2 SACK1D ABCD3 TKT CAPZA2 MCM2 PHB2 PCBP2 DHX15 PARP12 TEDC1 ALDH16A1 ATP5F1B GNAI3 ENO1 POLD1 PSMC5 TXNRD1 TOLLIP SLC25A6 UBAP2L PSMD2 AP1M2 GRSF1 EPPK1 APRT TRIB3 MYO5C PSMA1 METTL13 HNRNPH3 TJP1 ITPRID2 MYCBP2 PSMC6 ACY1 PHGDH TOM1L2 RNF213 ACTR2 NVL TELO2 HNRNPM RPS4X GTF2H2C LMNB1 UGT2B11 PSMC4 FN1 CCT6A PGAM5 CSNK2A1 LRRC58 RAP1A UBB NCOR1 DSP AR JUP HSPA5 PSMC2 GDF15 AAAS CGN MYO5B PSMA6 CLTC ACSL3 PSMB4 HSPB1 FADS2 UBXN6 MYH14 SEC13 BAG6 MTARC1 RAB10 SF3B1 G3BP1 YES1 PSMD6 HRNR PCM1 AP5B1 DYNC1H1 PAICS PABPC1 RRM2 CYFIP1 RPL23 RPL24 FOLH1 YWHAZ MYO18A RPL3 AHCYL1 KRT18 PSMD14 PSMC3 RBM14 MCM7 PRKD1 GCN1 RAN FANCG RPS13 MYO1D SFPQ PSMB2 UBR5 DPY30 NEK9 RPS8 VPS51 FAF2 IPO4 PSMD3 RPS9 MYL12B CALM1 TCP1 EIF2S1 PSMB3 GAPDH TARDBP RPS23 HSPA9 DHX9 TOM1 MACROH2A1 CCDC51 HSPD1 MLF2 KIAA1217 MAGED1 TPM1 USP54 PRAME FLOT1 RPS16 CKB CPSF7 CAPZB KMT2D EXPH5 CSE1L KRT3 FARSA MYO6 ATP6V1A ACTR3 ME1 MYO1C EFTUD2 TPM4 CDK1 PRKAG1 PRDX4 FLOT2 VDAC1 LDHA TMOD3 H3-3A TBL1XR1 ACTN4 MAGEA2 CTNNA1 DDX3X TPM3 RPL27A TONSL NPRL3 MYO1B TAF15 SEC23B MYH10 PRPF8 CEP131 GNAI1 CNDP2 RPS7 LARP1 EIF4A1 PSMC1 MYL6 GLUL HUWE1 SNRNP200 RPS4Y1 ATP5F1A TAX1BP1 MMS19 SQSTM1 GDI1 RPS6 TKFC XRN2 ARPC1A CCT4 PSMA2 KRT8 PSMD12 CAPZA1 PPP1CB SEC16A
Column: 41467_2020_18013_MOESM4_ESM.xlsx-Sheet1-Supplementary_Table_1
Caption: Fig. 5j. In addition, mass spectrometry data for AR-interacting proteins identified MYCBP2 (Supplementary Data **1**)  Supplementary Data 1

Paper: PMC7438336
